Paper: PMC12897837
Source: Rummagene, which extracts columns of genes from supplementary tables. Genes are given as human symbols even where the study used another organism, and not in the table's order.

Column: ijms-27-01402.nxml-Table_3-Gene_Name
Genes (25): FCN3, APCS, APOA2, AFM, SERPINA6, TTR, HRG, FBLN1, RBP4, CNDP1, A1BG, C1R, F10, APOC2, C1QA, C1RL, VCAM1, C1QC, HPX, SERPING1, APOA4, AHSG, VTN, KNG1, C8A
